Paper: PMC5664514
Source: Rummagene, which extracts columns of genes from supplementary tables. Genes are given as human symbols even where the study used another organism, and not in the table's order.

Column: pnas.201707544.nxml--HDACs
Caption: AD-related and neuroplasticity genes are significantly up- and down-regulated by M344 (Fig. 1 and **Table S1**)  Summary of gene expression changes in HEK/APPsw cells after M344 treatmentIL8PAI-1CD40NRG1CLU(APOJ)BDNFSIRT4GM-CSFAPPGM-CSF-RTau(MAPT)BIN1ABCA7SIRT7IL1GSK3-alphaSIRT6SIRT1ADAM19SOD1HDAC11ADAM10HDAC4PSEN1BRPF1TNF-alphaBRD2PSEN2HDAC9PICALMRESTPEN2CD147BRD4HDAC3PPP1CAJARID1C/SMCXHDAC6SIRT2SETDB1ADAM9GSK3-betaSIRT5FXNCD40LHTTBRD3BACE1APOE(e4)APH-1APOE(e3)EHMT1CXCR2HDAC10BRD1HDAC7NCSTNBACE2
Genes (11): HDAC2 HDAC11 HDAC6 HDAC7 HDAC8 HDAC3 HDAC4 HDAC1 HDAC5 HDAC10 HDAC9

Column: pnas.201707544.nxml--Gene_name
Genes (49): HDAC11 REST ABCA7 SIRT1 APH1A PSEN1 SIRT6 SETDB1 BSG BACE2 ADAM9 SIRT4 BRPF1 BACE1 BIN1 EHMT1 SIRT5 CD40LG ADAM19 BRD4 HDAC9 CXCL8 CXCR2 SIRT2 SOD1 HDAC6 BRD3 PSENEN TNF PICALM HDAC7 NRG1 SIRT7 IL1A BRD2 FXN HTT HDAC3 CD40 PSEN2 APP PPP1CA NCSTN BRD1 BDNF ADAM10 SERPINE1 HDAC4 HDAC10
